Source: Rummagene, which extracts columns of genes from supplementary tables. Genes are given as human symbols even where the study used another organism, and not in the table's order.

Genes (176): ADAM10 AEBP1 AFG1L AFM AICDA AIFM1 AK1 AKAP8L ALDH18A1 ALPK1 ALPK3 ARF4 ARHGAP32 ARHGEF12 ARHGEF26 ASB4 ASS1 ATAD2B ATP4A ATP6V0A2 ATP6V1B2 ATP6V1C1 BEND4 BMP3 BNIP3 C2CD2L CACNB3 CACNG4 CATSPER3 CCND1 CCNY CCS CDC20B CDC42 CDH7 CDK18 CDK20 CEBPA CEP295 CERS1 CFD CFTR CGGBP1 CHD5 CHN1 CHUK CIC CLK2 CNGA3 CNKSR2 CNTF COG5 CRX CRYAB CTNNBIP1 CYLD CYP1A1 DENND1B DGKQ DIMT1 DMRT1 DMRTB1 DNAJC6 DRD4 EEF2K EGR3 EHF EP400 ETS2 FGF12 FGF20 FGF4 FHOD3 FRMPD4 FSCN1 GABPA GABRB1 GATA2 GATA6 GCNT4 GLRA1 GOPC GRB10 GRIK5 GRIN2A HDGFL1 HEY2 HOOK3 HPS1 HSP90AB1 IREB2 ITCH ITGA5 KATNAL2 KCNC1 KCNC3 KCNH6 KCNJ13 KCNJ9 KCNK10 KCNMB4 KCNQ1 KDELR3 KIF20B KNTC1 LGALS13 LIMK1 LPCAT1 LPIN2 LRSAM1 LXN MAP2K6 MAS1 MC4R MMP14 MOB1A MTCP1 MTMR2 MTR MXD1 MYEF2 MYO19 MYO5A MYOD1 NAA25 NABP2 NELL1 NPM1 NUDT7 NUMA1 OGG1 PHF1 PLEKHG6 POSTN PPP3R1 PRKN PTH2R PTPN20 PUS7L RBCK1 RBP4 RBX1 RUBCNL RXFP1 SIRT2 SLC25A12 SLC25A22 SLC32A1 SLC38A2 SLC43A1 SLC43A2 SLC4A1 SLC4A8 SLC6A17 SNAPIN SNRNP200 SPHK1 SPIN4 SREBF2 TBL2 TEK TGFBR2 THBS1 THNSL2 TMA16 TRIP4 TRPC5 TRPV4 TTYH3 USP13 USP15 USP42 USPL1 UTRN WIPI1 WRN
Column: 12864_2024_10508_MOESM4_ESM.xlsx-Sheet1-Unnamed_80

Genes (177): ADAM8 AEN AFM AGAP1 AIF1L AIFM2 AK2 ALB ALDH1A3 ALPK2 AMHR2 ANO9 ARF5 ARHGAP42 ARHGEF16 ARHGEF28 ASH1L ATAD5 ATF1 ATP6V0A1 ATP6V0A4 ATP6V1C1 ATP6V1C2 BEND6 BMP4 BNIP3L C2CD5 CACNG5 CACNG6 CCDC51 CCNYL1 CD4 CDC5L CDCA5 CDH8 CDK19 CDK2AP2 CEBPB CEP70 CFI CFTR CHD1 CHD2 CHD6 CHN2 CIT CLOCK CNGB1 CNTF CNTLN CPNE3 CREB1 CRY1 CRYL1 CUL3 CYP24A1 DBF4 DENND2A DIS3L DMRT2 DMTF1 DNASE1 EFEMP1 EHF EIF2AK1 ELF1 EPOP EZH2 FGF13 FGF23 FGF6 FLNB FSCN3 FZD7 GABRA5 GABRB2 GAS6 GATA2 GATA3 GBX2 GGTA1 GLRA2 GRB14 GRIN2B GRIN2C GRINA HELZ2 HEMK2 HIF1A HPS4 HSPH1 ITGA6 ITGB4 KCNC2 KCNC4 KCNH7 KCNK1 KCNK12 KCNK17 KCNN2 KCNQ3 KIF12 KIF21A KPNA1 KPNA2 KPNB1 KYAT1 LGALS2 LMAN2 LPCAT2 LPIN3 LTA4H MALT1 MAP3K13 MBIP MC3R MDM2 MOB3C MTMR3 MXI1 MYO1A MYO5B N4BP1 NAA30 NAALADL1 NEDD8 NELL2 NPM2 NRIP1 NUDT8 OGT PCBP2 PGBD5 PHF12 PPP6R2 PREB PRELP PRPF19 PTPN21 QRFPR QSOX1 RC3H1 RNF4 RUFY4 RXFP2 SIRT4 SLC10A1 SLC25A13 SLC33A1 SLC34A1 SLC38A4 SLC43A2 SLC43A3 SLC4A10 SLC5A2 SLC6A18 SQSTM1 SRCAP STAT3 STX1A TAF13 TGFB1 TGFBR3 THBS2 TIE1 TKT TMCO1 TRPC6 TYSND1 UBR4 USP14 USP18 USP5 VCAM1 VCPIP1 WRNIP1 ZBTB7A
Column: 12864_2024_10508_MOESM4_ESM.xlsx-Sheet1-Unnamed_81

Genes (170): ABTB3 ADAMTS1 AFG1L AGAP1 AGAP3 AIFM3 AK3 ALKBH1 ALPK1 ALPK3 APAF1 ARF6 ARHGAP44 ARHGEF17 ARHGEF3 ASH2L ATF3 ATM ATP6V0A2 ATP6V1C2 ATP6V1D ATP6V1G3 BEND7 BEST2 BMP5 CALB1 CALR CATSPER1 CD40LG CDA CDH13 CDH9 CDK20 CDK5 CDX4 CETN2 CFLAR CFTR CHD1 CHD1L CHD7 CLK1 CNGB3 COG5 CPAP CPNE3 CREB3L1 CRY2 CSF1 CSF1R CXADR CYP26A1 CYTH1 DBF4B DDX23 DENND2D DIS3L2 DMRT3 DNASE1L3 DRGX EIF2AK2 ELF1 ELF3 ERCC4 FAF1 FGF10 FGF14 FGF3 FGF7 FLNC FUS GABRB3 GAP43 GATA3 GATA4 GLRA3 GLT1D1 GMNN GPRC5B GRB2 GRIK5 GRIN3A HIF1AN HIPK2 HTT ID2 IQSEC1 ITGA8 ITPR3 KCNC3 KCND1 KCNH8 KCNK13 KCNK4 KCNN3 KCNQ5 KIF13A KIF21B KPNA3 KYAT3 LCP1 LGALS3 LPGAT1 LRRC30 LVRN MBIP MC4R MCL1 MCPH1 MFHAS1 MIER2 MTMR4 MYC MYO1B MYO9B NAA40 NANOS1 NCAPG2 NDUFAF5 NEK6 NRP1 NUCKS1 OSBP PCK1 PHC2 PIF1 PPP6R3 PREX2 PTCH1 PTPN22 RABGEF1 RAMP1 RC3H2 RECQL RNPEP RPE RXFP4 SAP30L SIRT5 SLC10A2 SLC28A1 SLC34A2 SLC38A5 SLC43A3 SLC46A1 SLC4A3 SLC4A9 SLC5A3 SLC6A19 SP1 SPRTN STX17 SUB1 SUZ12 SYT5 TCF4 THBS1 THBS3 TKTL2 TNK2 TPX2 TRPC7 TTC5 UBC UNC13B USP16 USP21 XRCC2 YOD1 ZNF366
Column: 12864_2024_10508_MOESM4_ESM.xlsx-Sheet1-Unnamed_82

Genes (170): ACTN4 ADAMTS12 AGA AGAP3 AGPS AIRE AK1 AK4 AKAP5 ALKBH2 ALPK2 AMHR2 ARAF ARHGAP5 ARHGEF18 ARHGEF33 ARL1 ASPH ATE1 ATF4 ATP10A ATP6V0A4 ATP6V1D ATP6V1E2 ATXN3 BHLHA9 BMP6 BTRC CATSPER3 CAVIN2 CD151 CDADC1 CDC20B CDH17 CDHR1 CDK2AP2 CDK6 CDYL CEP250 CETN3 CHD1L CHD2 CHP1 CIART CLCA1 CLK2 CLPB CLPX CNNM2 CNR1 CREB1 CREB3L2 CRKL CSF1R CSK CTCF CYP27A1 CYTH4 DAB2IP DCTD DENND3 DKC1 DMRTA1 DROSHA DUS2 EIF2AK3 ELF3 ELF4 ERG FBP1 FGF16 FGF17 FGF4 FGF8 FMNL1 GAB1 GABRD GATA4 GBX2 GGA1 GLT8D2 GRIN2C GRIP1 HCN1 HIPK2 HMGA1 IFT74 IQSEC2 ITGA9 KCNC4 KCND2 KCNIP2 KCNJ1 KCNJ10 KCNK2 KCNK7 KCNN4 KCNS3 KIF13B KIF2A KPNA4 LGALS4 LRAT LRRC39 LRRK2 MAP2K1 MBTPS2 MDM2 MFN2 MGAT5 MGST2 MLST8 MTMR6 MYO1C MYRIP MYT1L NAA50 NCBP2 NCKAP1L NGFR NKX3-1 NNMT NRP2 NUP98 OSBPL5 PDE2A PHC3 PMS1 PTGES3 PTN PTPA PTPN23 RAB3GAP1 RAD18 RAMP2 RCHY1 RECQL4 RNPEPL1 RPE65 SCTR SDCBP SIRT7 SLC10A4 SLC28A2 SLC35A1 SLC38A6 SLC46A1 SLC4A5 SLC51A SLC5A1 SLC5A5 SLC6A2 SREBF1 TAB2 TERT THBS4 TPK1 TRIM32 TRPM1 TSKU TTBK1 TXLNB UHMK1 UPF1 USP19 USP22 VCP WNK1 XRCC6 ZC3H12A
Column: 12864_2024_10508_MOESM4_ESM.xlsx-Sheet1-Unnamed_83

Genes (172): ADAMTS13 ADAMTS4 AGAP1 AGPS AGXT2 AK2 AK5 AK8 ALKBH5 ALPK3 ANXA6 AOX1 ARHGAP6 ARHGEF19 ARHGEF37 ARL11 ASCC3 ASPRV1 ATF6 ATG10 ATP10B ATP6V0D2 ATP6V1E2 ATP6V1F AURKB BHLHE22 BMP7 BRD8 CAMK1 CCDC51 CD14 CDC42EP2 CDH5 CDHR2 CDK5 CDK7 CDYL2 CEP68 CFAP157 CFAP53 CHD2 CHD5 CHRNA1 CIB2 CIC CLCA2 CLPX CNDP1 CNNM4 COASY CREB3L1 CREB3L3 CRY1 CSNK1A1 CTCFL CUBN DAB2IP DAG1 DENND4A DMC1 DMRTA2 DTD1 E2F3 EIF2AK4 ELF4 ELK3 ESR1 FGF18 FGF21 FGF6 FIGLA FLRT2 FMNL2 GAB2 GABRE GBX2 GCM1 GGA3 GLRB GRIN3B GRIP2 GSC GXYLT1 HCN2 HMGA1 HNRNPU IFT81 IQSEC3 ITGAE KCND1 KCND3 KCNJ11 KCNJ13 KCNK3 KCNN1 KCNQ1 KCNU1 KIF14 KIF2B KPNA5 LGALS7 LRP6 LRRC40 MAP3K12 MAPKAP1 MBOAT1 MEP1A MEX3C MID1 MMACHC MNAT1 MTMR7 MYO1D MYOZ1 NAA60 NALF2 NANOG NCBP3 NCF2 NLK NPM1 NR2E1 NSD1 OGDH OSBPL8 PARK7 PDXK PHF19 PMS2 PTPN3 PTPRF PTPRT RAB3GAP2 RAMP3 RANGRF RBX1 RFWD3 RIGI RPA3 RPIA SCRN2 SDCBP2 SLC10A7 SLC28A3 SLC35H1 SLC38A9 SLC4A7 SLC51A SLC5A12 SLC5A4 SLC5A6 SLC6A20 SSTR1 STUB1 SUDS3 TAF7 TNFAIP3 TNXB TRPM2 TWF1 TWIST1 TWSG1 UBAP1 UNK USP2 USP33 VAMP1 VDR VRK3 WRN ZRANB1 ZRANB3
Column: 12864_2024_10508_MOESM4_ESM.xlsx-Sheet1-Unnamed_84

Genes (174): ADAMTS14 AGAP3 AGXT AGXT2 AIFM1 AK3 AK6 AKAP5 AKAP8L ALKBH8 AMHR2 APAF1 ARHGAP8 ARHGEF2 ARHGEF38 ARL13A ASNS ASRGL1 ATG16L1 ATG3 ATP10D ATP6V0E1 ATP6V1F ATP6V1G3 AXIN1 BCL10 BHLHE40 BMP8A BRCC3 CACYBP CALR CD6 CDK6 CDK8 CDKN1C CEBPA CETN1 CFLAR CFTR CHD4 CHD5 CHD6 CHIA CHORDC1 CHRNA10 CKAP5 CLCC1 CLOCK CNDP2 CNR1 CPNE3 CRACR2A CREB3L2 CREB5 CRY2 CSNK1D CUX1 CX3CL1 CYP2R1 DAP DENND1A DENND4C DHH DMRTB1 DNA2 DTD2 E2F4 ELK3 EMX1 EZH1 FAM20C FGF19 FGF7 FLRT3 FMNL3 FOS FSHB GAB3 GABRA1 GABRG1 GCM1 GCM2 GDF5 GLE1 GRIA1 GRM1 GSK3B GXYLT2 HCFC1 HCN3 HR INO80 ISL1 ITGAL ITPR3 ITSN1 KCND2 KCNE1 KCNJ12 KCNK5 KCNN1 KCNQ3 KCNQ4 KCNV1 KIF16B KIF2C KPNB1 LGALS9 LRRIQ4 MAGI2 MBOAT2 MCOLN2 MEP1B MGRN1 MICAL3 MOB1A MSR1 MTCP1 MTMR8 MUL1 MYO1E NAGS NCAPG2 NCKAP1 NFATC2 NPLOC4 NRG1 NSD2 NUCLEOLIN OGDHL PARD3 PBXIP1 PDXP PHF2 PKN1 POLA1 PTPN4 PTPRS RABEP1 RACK1 RC3H1 RLIM RPUSD1 RXFP1 SCN1B SESTD1 SLC22A1 SLC2A13 SLC35D2 SLC39A8 SLC4A8 SLC5A12 SLC5A6 SLC5A7 SLC6A3 SLC6A9 SMC4 SSTR2 TDRD3 TELO2 TGM2 TOP2A TPP1 TRPM6 TWSG1 TXK UBXN11 USP20 USP42 VPS52 WDR12 WFIKKN2 WRNIP1 ZBTB17
Column: 12864_2024_10508_MOESM4_ESM.xlsx-Sheet1-Unnamed_85

Genes (167): ACVR1B ADAMTS15 AGBL2 AIFM1 AIFM2 AK4 AK7 ALB ALOX12B ANXA6 ARAF ARHGAP9 ARHGEF25 ARHGEF39 ARL13B ASS1 ASTL ATIC ATP11B ATP6V1A ATP6V1G3 ATP6V1H AXIN2 BHLHE41 BMP8B CADM4 CALCOCO2 CD320 CD70 CD81 CDK7 CDK9 CDKN2A CEBPB CENPF CETN2 CHD6 CHD7 CHD8 CHM CHP1 CHRNA5 CHURC1 CIT CLASP1 CLIC1 COG5 COPS5 CORIN COX6A1 CREB3L3 CREBRF CSF1R CSK CSNK1G1 CUX2 DAB2IP DAPK3 DCAF1 DDX3X DENND1B DENND5A DHX58 DMTF1 DNASE1 DUSP29 E2F5 ELL2 EMILIN1 EMX2 EZH2 FASTK FGF20 FGF8 FOXC1 FRG1 FRS2 GABRA2 GABRG2 GAL GAS2 GCM2 GLI2 GLTPD2 GMFG GRIA2 GTF2B GYG1 HCN4 HIP1 HSBP1 ITGAM ITSN2 JAKMIP1 JUN KCND3 KCNE2 KCNJ15 KCNK6 KCNQ4 KCNQ5 KCNS1 KCNV2 KIF18A KIF3A LANCL1 LGALSL LRRK2 MARCO MCAT MCOLN1 MCOLN3 MCU METAP1 MIB1 MICALL1 MOB3C MTMR9 MYO1G MYOD1 NAT8 NDRG1 NFATC3 NGF NKTR NOVA1 NSD3 PACRG PANK3 PGM2 PHF2 PHF20L1 PHLDA1 POLB PTPN5 RABEP2 RC3H2 RCAN3 REG3G RMND5A RPUSD4 RXFP2 SH3PXD2A SLC22A11 SLC32A1 SLC36A1 SLC3A2 SLC5A5 SLC5A6 SLC5A8 SLC6A4 SP1 SPRTN SSTR3 TGFB1 THAP7 TOP2B TRPM7 TYK2 UNC45A UPB1 USP24 USP5 VEGFA XRCC6 YBX3 YWHAH
Column: 12864_2024_10508_MOESM4_ESM.xlsx-Sheet1-Unnamed_86

Genes (171): ADAMTS16 AGBL3 AIFM2 AIFM3 AK5 AK8 ALKBH1 ALOX5 AOX1 APAF1 ARF3 ARHGDIB ARHGEF26 ARHGEF4 ARL14 ASPNAT ATAD2 ATE1 ATL1 ATM ATP11C ATP6V1B1 ATP6V1H ATP7A BACE1 BLM BTC CAMK2A CDK5R1 CDK8 CDKL1 CDKN1B CEBPD CERKL CETN2 CETN3 CHD7 CHN1 CHRNA6 CHTF18 CIZ1 CKS2 CLASP2 CLCN2 CLPB CPA2 CREB1 CREB5 CREBZF CSAD CSK CSNK1G2 CSPG4 CTNS CYP2R1 DACH1 DAPK3 DAPL1 DDX54 DENND2A DENND5B DMD DNASE1L3 DNMT3A DRGX DUSP1 E2F6 EMX1 EN1 EPHA8 FABP1 FGF23 FLRT2 FOXF2 FRS3 FSCN1 GABRA3 GABRA5 GABRG3 GAS2L1 GAST GLI2 GLIS1 GPR119 GRIA3 GRK2 GTF2H1 GYG2 HIP1R HVCN1 ICAM1 IL12A IRF4 ITGAV JAKMIP2 KAT6B KCNE1 KCNE3 KCNJ16 KCNK9 KCNS2 KCNS3 KIF18B KIF3B KNDC1 LAPTM4B LATS1 LMAN1L LRRC38 MARCKSL1 MCUB MDP1 METAP1D METTL8 MICALL2 MINDY1 MKRN1 MRAP MYO1H NCAPG2 NEDD8 NFATC4 NGFR NLN NPM1 NSRP1 NSUN2 NT5C1A ORAI1 P2RX1 P2RX2 P2RY11 PAK2 PAX6 PCIF1 PGM5 PHF6 PHLDA2 POLD3 POU2AF1 PTPN9 RABGAP1 RCHY1 RMND5B ROS1 RSPO1 RXFP4 SLC22A2 SLC33A1 SLC36A2 SLC45A2 SLC46A1 SLC5A8 SLC5A9 SLC6A1 SLC6A5 SNAP91 TACR1 TBX2 TDP2 TNFAIP3 TPX2 TRPM8 TYRO3 USP25 USP7 VNN1 VPS28 YTHDC2 YTHDF3 ZNF207
Column: 12864_2024_10508_MOESM4_ESM.xlsx-Sheet1-Unnamed_87

Genes (164): ADAMTS17 AGL AIFM3 AK1 AK6 AKT3 ALKBH2 ALOXE3 APLP1 ARAF ARF4 ARHGEF10 ARHGEF28 ARHGEF5 ARL15 ATAD2B ATG10 ATL2 ATP12A ATP6V1B2 ATP7A ATP7B ATR BAD BMI1 BTNL9 CAMK2B CDK9 CDKL2 CEBPG CETN3 CHMP3 CHN2 CHP1 CHRNA7 CLCN3 CLIP1 CLPB CLPX CNKSR2 CPA4 CREB3L1 CREBRF CRX CSNK1A1 CSNK1G3 CTBP2 CYP39A1 DACH2 DARS2 DBNL DCK DENND2D DENND6A DHTKD1 DNAJC21 DNMT1 DRGX DSCC1 DUS2 DUSP10 E2F7 EMX2 EN2 F2RL3 FANCM FGF3 FIBP FOXO4 FSCN3 FSHB GABRA4 GABRP GAS2L2 GDF10 GLIS1 GLIS2 GLMN GPR12 GRIA4 GRK3 GTF2I GYS2 HOMER2 HSP90B1 ICAM3 IL2 ITGAV ITGB1 JAKMIP3 JAZF1 KAT8 KCNE2 KCNE4 KCNJ2 KCNMA1 KCNU1 KIF19 KIF3C LAMTOR3 LBP LRRC3C MED1 METAP2 MFSD2A MINPP1 MKRN3 MLPH MRAP2 MSL3 MYO5B NCKAP1L NCOA3 NEK6 NFE2L3 NMUR1 NOS3 NOX1 NSUN4 NT5C2 NUDT16 OAZ1 OTUB1 P2RX3 PARP16 PCSK6 PER1 PHF8 PHLDA3 PIF1 PKD1L2 POLG PPARGC1A PTPRA RABGAP1L RASA3 RFWD3 RIGI RNF11 RPA2 RSPO2 SCTR SLC22A7 SLC26A2 SLC34A2 SLC36A3 SLC4A1 SLC6A1 SLC6A11 SLC6A6 SNX10 SPAST TACR2 TERF2 TFAP4 TNIP3 TRPV1 USP26 VGLL2 VNN2 WEE1 WNK1 ZC3H12A ZGRF1
Column: 12864_2024_10508_MOESM4_ESM.xlsx-Sheet1-Unnamed_88

Genes (161): ADAMTS18 AGMAT AK1 AK2 AK7 ALDH18A1 ALKBH5 AMDHD2 ARF5 ARHGEF10L ARHGEF3 ARHGEF6 ARL2 ASCC3 ATAD5 ATG3 ATL3 ATP13A1 ATP6V1C1 ATP7B AURKB BAG4 BCL2 BNC2 C1QL1 CARNMT1 CDKL1 CDKL3 CFTR CHD4 CHRNA9 CIB4 CKS2 CLCN4 CLINT1 CLIP3 CLPX CNOT9 COX17 CPA6 CPAP CRACR2A CREB3L2 CREBZF CRY1 CSNK1D CSNK2A2 CTNNB1 DCLRE1B DDB1 DENND3 DFFA DHX36 DHX58 DNMT1 DNMT3A DUS2 DUSP11 E2F3 E4F1 EGLN1 EN1 EOMES ERCC2 FGF4 FLI1 FOXP1 GABRA6 GABRQ GAL GAS2 GAS2L3 GDF11 GLIS2 GRAMD1B GRAP GRHL1 GRID1 GRK4 HAND2 HAS1 HSH2D HYAL2 IL5 ITGA7 ITGB3 ITPR1 JMJD1C JMY KCNE3 KCNE5 KCNJ3 KCNN3 KCNV1 KDM1A KIF1B KIF4A LAMTOR4 LCK LDLR ME1 MED13 MFSD2B MIPEP MPPE1 MSL2 MYCBP2 MYO5C MYOC NAA11 NALF2 NFIL3 NGFR NMT1 NMUR2 NPM1 NSUN7 NT5C3A NUDT21 NXT1 OAZ2 OTUD7B P2RX4 PARVA PDCD5 PHIP PHKG1 PIAS1 PICALM PKD2 POLL PPA1 PPARGC1B PTPRB RACGAP1 RAD23A RASA3 RLIM RNF111 RSPO3 SBF2 SLC27A2 SLC36A1 SLC37A1 SLC4A10 SLC6A11 SLC6A12 SLC6A8 SNX11 SPO11 SSTR1 TP53BP1 TRAF6 TRPM4 TRPV2 TSHR TWNK USP27X VPS36 WEE2 ZNF622
Column: 12864_2024_10508_MOESM4_ESM.xlsx-Sheet1-Unnamed_89

Genes (158): ADAMTS19 AGO2 AK2 AK3 AK8 ALKBH8 ALPK1 AMFR APAF1 ARF6 ARHGEF11 ARHGEF33 ARHGEF7 ARL3 ASNS ATG4A ATM ATP13A3 ATP6V1C2 ATP8A1 AVP BANK1 BEST1 BOP1 BPTF BSPH1 C3 CASR CDKL2 CDKL4 CDKN2A CHADL CHD8 CHRNB3 CIC CLCN5 CLEC3B CLIP3 CLIP4 CLPX CNTLN CPA2 CPB1 CRACR2A CREB3L3 CRX CRY2 CSNK1G1 CYLD DAPK1 DCPS DDX6 DENND4A DGKD DGKI DHX9 DNMT3B DNPEP E2F3 E2F4 EBF1 EN2 EPAS1 FGF6 FOS FOXP3 G3BP1 GABRB1 GABRR1 GAS2L1 GAST GATAD2A GDF2 GRAMD2A GRHL1 GRHL2 GRID2 GRIK2 GRK5 HCFC1 HEXA HSPA8 IGFBP6 IL12A INHA ITGB1BP1 ITGB4 ITPR2 JMY KATNA1 KCNE4 KCNF1 KCNJ4 KCNQ1 KCNV2 KDM3A KIF1C KIF5A LAMTOR5 LDLRAD3 MAP3K5 MED30 MFSD12 MGST2 MMAB MME MTM1 MUL1 MYO1C MYO6 NAA20 NDP NDUFA10 NFKB1 NLK NMT2 NOD2 NRG1 NT5DC1 NTMT1 NUP98 OCRL P2RX5 PIAS2 PIGU PIK3CA PKD2L1 PLA2G2D POLM PPA2 PRKCB PTPRD RALBP1 RFFL RMND5A RNF113A RSPO4 SENP3 SH3RF2 SLC27A3 SLC36A2 SLC37A2 SLC4A3 SLC6A12 SLC6A13 SNX12 SSTR2 STRN TBXAS1 TRIM24 TRPM4 TRPV3 USF1 USP28 VIPR1 VPS4B YES1 ZBP1
Column: 12864_2024_10508_MOESM4_ESM.xlsx-Sheet1-Unnamed_90

Genes (160): ADA2 ADAMTS2 AGTPBP1 AK3 AK4 AKT3 ALOX12B ALPK2 AMHR2 ARAF ARHGEF12 ARHGEF37 ARHGEF9 ARL1 ARL4A ASS1 ATG4C ATP10A ATP13A5 ATP2A1 ATP6V1D ATP8B1 AWAT2 BCAR1 BEST3 BRCA1 CADM1 CAT CD2BP2 CDKL3 CDKL5 CDKN2A CHD1L CHRNE CHTF18 CITED1 CLCN6 CLGN CLK3 CLMN CLN6 COX17 CPA4 CPB2 CPNE3 CREB5 CRY1 CSNK1G2 CTCF DAB2IP DAPK2 DCPS DCTPP1 DENND1A DENND4C DIRAS2 DKK1 DLX1 DNM1L DNTT DPF1 DUSP14 E2F4 E2F5 EBF2 ECM2 EOMES ERG FGF7 FOSL2 GABARAPL1 GABRB2 GAS2L2 GDF10 GDF3 GLRA1 GNB1 GRB7 GRHL2 GRHL3 GRIK1 GRIK3 GRK7 HCLS1 HEXB HLTF ICE1 IL2 IL6ST INHBC ITGB5 JUP KATNAL1 KCNA1 KCNE5 KCNG1 KCNJ5 KCNQ3 KDM4C KIF20A KIF5B LDLRAP1 LGALS8 MAPK14 MED4 MGST3 MMEL1 MTMR1 MYCBP2 MYO5A MYO7A NAA25 NDUFS1 NEDD4 NFX1 NPEPPS NPLOC4 NT5DC3 NYNRIN OLAH OPTN OTC P2RX6 P3H3 PAPLN PIAS4 PIK3C2A PKIA PNPLA3 POLN PPM1A PRMT6 PRPF6 PTPRE RALGAPA1 RMND5B RNF115 RTN4R SART3 SCN2B SHOC2 SLC27A4 SLC33A2 SLC36A3 SLC37A4 SLC4A5 SLC6A13 SLC6A15 SLC6A2 SNX13 SSTR3 STRN3 TMX3 TRPV4 TTLL12 USP15 USP3 VIPR2 VTA1 ZBTB7B
Column: 12864_2024_10508_MOESM4_ESM.xlsx-Sheet1-Unnamed_91

Genes (158): ADAD1 ADAMTS20 AHCY AK4 AK5 ALDH18A1 ALOX5 ALPK3 AMPD1 ARF3 ARHGEF16 ARHGEF38 ARL1 ARL11 ARL4C ATAD2 ATG4D ATP10B ATP1A1 ATP6V1C2 ATP6V1E2 ATP8B2 AXL BCAR3 BEST4 BRCA2 CARTPT CAV1 CDKL4 CDKN2B CITED4 CKAP5 CLCN2 CLCN7 CLK4 CLN8 CLSTN1 CPA6 CPD CPEB1 CREBRF CRKL CRY2 CSNK1G3 CTCFL CTSC CYP4V2 DACT2 DAPK3 DCTPP1 DDX17 DDX3X DENND5A DFFA DIRAS3 DKK2 DLX2 DNTTIP1 DPF3 DROSHA DUSP16 E2F5 E2F6 EBF3 EFEMP2 EPAS1 ESR1 FGF8 FOXC1 GABRB3 GAS2L1 GAS2L3 GDF11 GDF6 GLRA2 GNB2 GRHL3 GRIK2 GRIK4 GSDMA GSK3B GSX1 HDAC1 HPRT1 IL21 INSC ITGB6 KAT2A KATNAL2 KCNA10 KCNF1 KCNG2 KCNJ6 KCNQ5 KIF20B KIF5C KLF4 LEPR LIF LRRC38 LTBP3 MCF2 MLYCD MMP11 MSH4 MTMR10 MYLIP MYO5B MYO9B NAA30 NDUFS4 NES NKX3-1 NKX3-2 NPFFR1 NT5E OSGEPL1 P2RX7 PABPC1 PACRG PAK2 PARVA PCIF1 PDLIM4 PDXDC1 PIK3C2B PKIB PML POSTN PPM1B PRIMPOL PSMC3IP PTPRF PWP1 RALGAPA2 RNF11 RNF128 RTN4RL1 SERPINE1 SKAP1 SLC10A6 SLC2A1 SLC38A2 SLC4A7 SLC6A15 SLC6A18 SLC6A3 SNAP25 SNX14 STRN4 TACR1 TOP1 TSPOAP1 UBL7 USP18 USP30 XCR1 XRCC6
Column: 12864_2024_10508_MOESM4_ESM.xlsx-Sheet1-Unnamed_92

Genes (160): ACKR4 ADAMTS3 AHCYL1 AK5 AK6 ALDH1A3 ALOXE3 AMHR2 AMPD3 APOBEC4 ARF4 ARHGEF17 ARHGEF39 ARL13A ARL4D ARRB1 ATAD2B ATM ATP10D ATP1A2 ATP2A2 ATP6V1F ATP8B3 ATXN1 B3GALNT1 BCAS3 BRD4 BSND CASK CAV2 CDKL5 CERK CLCN3 CLCNKA CLMN CLOCK CLSTN2 CLVS1 CPB1 CPE CREBZF CRY1 CSNK2A2 CSRNP1 CUX1 CWF19L1 CYP7A1 DBF4B DCLK1 DDX11 DDX23 DDX54 DENND5B DERL3 DICER1 DKK3 DLX3 DNA2 DPP4 DRP2 DTD1 DUSP19 E2F6 E2F7 EBF4 EFEMP1 ELSPBP1 ERG ESR2 FLRT2 FOXO3 GABRD GAS7 GATA2 GDF2 GDF7 GLRA3 GNB4 GRIK3 GRIN2A GSDMB GSX1 GTF2I HDAC2 HIPK1 IL23R IQGAP1 ITGB8 KAT2B KATNBL1 KCNA2 KCNG1 KCNG3 KCNJ8 KCNS3 KIF21A KIF6 LACC1 LDB1 LNPEP LRRC3C LTBP4 LY75 MCF2L2 MMP13 MOCOS MTMR12 MYO9B MYOM1 NAA40 NCCRP1 NDUFS7 NF2 NKX6-3 NMU NPFFR2 NT5M OXSM PABPC1L PAK3 PARP16 PAX6 PCMTD1 PCSK1N PEX5L PIK3C2G PKIG PKN1 PLOD3 PPARGC1A PPP1R3D PRELP PRIM1 PTPRG PWWP2A RAD17 RAD51C RALGAPB RAP2C RNF111 RNF13 SELP SLC13A5 SLC38A4 SLC43A3 SLC4A8 SLC6A18 SLC6A19 SLC6A2 SLC6A4 SLC9A1 SNX18 TACR2 TIMP3 TMEM175 TOP1MT UBQLN1 USP21 USP31 YAP1
Column: 12864_2024_10508_MOESM4_ESM.xlsx-Sheet1-Unnamed_93

Genes (156): ADAMTS5 AGTR2 AHCYL2 AK6 AK7 ALPK1 AMDHD2 ANGPT2 ANXA6 ARF5 ARHGEF18 ARHGEF4 ARL13B ARL5A ASAP1 ATAD5 ATP11B ATP23 ATP2A1 ATP6V1G3 ATP8B4 AXIN1 B3GALNT2 BCAM BCL2 BRD7 CACHD1 CACNA1G CAV1 CCDC66 CDKN2B CERKL CLCN4 CLIC4 CLNK CLSTN3 CLVS2 CNOT6 CPB2 CPM CRX CRY2 CSRNP3 CUX2 DAB2IP DAPK1 DBH DCLK2 DCTN1 DDAH1 DDX27 DDX3X DENND6A DHX29 DKK4 DLC1 DLX4 DNAH14 DPY30 DTD2 DTNA DUSP2 E2F7 E4F1 EGR1 EPHA8 ESR1 ESRRG FGF10 FSHB FUS GABRE GATA3 GBP1 GDF3 GDF9 GNB5 GRIK4 GRIN2B GSDMD GTF2I HAND2 HDAC3 HIPK2 IL5 IRS1 ITGBL1 KAT5 KCNA3 KCNG2 KCNG4 KCNJ9 KCNV1 KIF11 KIF21B KIF7 LALBA LEF1 MAN2A1 MMP15 MTMR14 MYCBP2 MYOM2 MYRIP NAA50 NAXD NDUFS8 NEDD4 NHERF1 NISCH NPFFR2 NPR1 NR1D1 NRTN OCRL OSMR PABPC4 PAFAH1B2 PARVA PCMTD2 PDE6D PER1 PIRT PKD2 PNPO PPP6R1 PRDX6 PRKACA PRKAG2 PRMT8 PTPRJ PYGO1 RAD50 RAD54L2 RANBP3 RARG RBPMS RIGI RNF113A RNF130 SERPINC1 SLC16A3 SLC38A5 SLC51A SLC52A3 SLC6A19 SLC6A20 SLC6A6 SNX20 TMEM38A TOP2A TSHR TWNK UBQLN2 USP22 USP32
Column: 12864_2024_10508_MOESM4_ESM.xlsx-Sheet1-Unnamed_94

Genes (161): ADAMTS6 AICDA AK7 AK8 ALPK2 AMFR ANKIB1 AOC1 ARF6 ARHGEF19 ARHGEF5 ARL14 ARL5B ASAP2 ATM ATP11C ATP2A3 ATP6V1H ATP9B ATR AVPR1A B3GALT1 BARD1 BCL10 BCL2L11 BSX CACNA1A CACNB3 CBL CCL11 CDS1 CHEK1 CLCN5 CLIC5 CLSPN CNN1 CNOT9 COLEC11 CPD CPN1 CPNE3 CRY1 CSK CTC1 DACH1 DAD1 DAPK2 DCLK3 DCT DCTN2 DDX28 DDX54 DGKI DHX58 DLG1 DMBX1 DNAH6 DNAJC3 DPYD DPYSL4 DTNB DTWD1 DUSP22 E4F1 EBF1 EGR3 EIF2A ESR2 ETS1 FGR FST GABPA GABRG1 GATA4 GC GDF6 GDNF GLRB GOSR1 GRIN2A GRIN3A HAND2 HAVCR1 HDAC4 HEYL HIPK3 IL6ST JAM2 JUP KAT6B KCNA4 KCNG3 KCNH1 KCNK1 KCNV2 KIF12 KIF2A KIFC1 LARGE2 LMO2 LRP8 LRTM2 MAN2A2 MMP16 MTMR2 NAA60 NCF2 NEB NEDD4L NEIL1 NET1 NHERF4 NPPA NPR2 NR1D2 NTF4 PAIP2 PALD1 PEMT PEX5 PIAS1 PIGW PIK3CA PITPNA PKD2L1 PPP1R16A PRKACA PRKACB PRKAG3 PTCH1 PTPN2 PTPRK RAD51 RALBP1 RANBP3L RBBP7 RECQL RNF115 RNF135 RRP1B RYR1 SERPINE2 SHC1 SLC1A5 SLC39A14 SLC5A12 SLC5A8 SLC6A20 SLC6A3 SLC6A5 SMAD2 SNW1 SNX21 SNX3 TMEM38B TOP2B TTYH2 UBQLN4 USP33 USP34 VIPR1
Column: 12864_2024_10508_MOESM4_ESM.xlsx-Sheet1-Unnamed_95

Genes (160): ADAMTS8 AIG1 AK8 AKT3 ALPK3 AMHR2 ANKMY2 APAF1 ARHGEF2 ARHGEF6 ARL1 ARL15 ARL6 ATP10A ATP12A ATP1B1 ATP2B1 ATP7A ATRX ATXN3 AVPR2 B3GALT5 BBOX1 BCL2L14 BTAF1 CACNA1C CACNG6 CALCOCO1 CCDC88C CD247 CDS2 CHKA CLCN6 CLIC6 CNGA1 CNGA4 CNN2 COG5 COMP CPE CPNE4 CPO CRY2 CSPG4 CTCF DACH2 DAPK3 DBF4 DDR2 DDX39A DECR1 DHX9 DLC1 DLG1 DMRT1 DNAJA1 DNAJC27 DOCK1 DROSHA DTWD2 DTX1 DUSP23 EBF1 EBF2 EHF EIF5A ESRRG ETS2 GABRG2 GAL GATA2 GATA6 GCSAM GDF7 GHRH GOSR2 GRIA1 GRIN2B HCN1 HDAC10 HDAC5 HEYL HHEX HIP1 HIPK4 HUNK IRAK4 JAM3 KAT8 KCNA5 KCNG4 KCNH2 KCNK10 KIF13A KIF2B KLC3 KLF4 LFNG LRRC38 LVRN MAN2B1 MMP17 MPO MTMR3 NAGS NCKAP1 NEBL NEIL2 NEURL1 NGEF NPR3 NPY NR2C1 OSM PARK7 PDP1 PEX5L PHACTR1 PHF8 PIAS2 PIK3R5 PITPNB PLA2G4A PRKACB PRKAR1A PRPS1 PTGES PTPRM PYGB RAD51B RANGAP1 RIGI RNF128 RNF138 RNF168 RUVBL1 RUVBL2 RYR2 S1PR2 SCN2B SFRP1 SLC10A1 SLC25A22 SLC39A8 SLC5A6 SLC6A4 SLC6A5 SLC6A6 SLCO1B3 SMAD3 SNX22 SORT1 STAT6 STRN TOP3A TTYH3 UFD1 USP35 USP42 VIPR2
Column: 12864_2024_10508_MOESM4_ESM.xlsx-Sheet1-Unnamed_96

Genes (154): ADAMTS9 AK6 AKT3 ALAS1 AMHR2 AMPD1 ANKZF1 APLF ARHGEF25 ARHGEF7 ARL11 ARL2 ARL8B ATP10B ATP13A1 ATP1B3 ATP2B2 ATP7B AURKB B3GAT1 BCL2 BCL3 BLM CACNA1D CCK CCR4 CD4 CDC20 CEPT1 CHUK CLCN7 CNGA2 CNN3 CPM CPNE5 CPQ CRACR2A CTBP2 CTCF CTCFL DBF4B DCAKD DDX11 DDX23 DDX4 DECR2 DHX58 DIRAS2 DMRT2 DNAJA3 DNM1 DOCK10 DOCK4 DSCAML1 DSTYK DTX4 DUS2 EBF2 EBF3 EIF5A2 ELF1 ETS1 ETV1 GABRG3 GAST GATA6 GBX2 GDF9 GHRL GJB6 GRB10 GRIA2 GRIK5 GRIN3A HCN2 HDAC7 HHEX HIF1A HIP1R IKBKB JAML KCNA6 KCNH1 KCNH3 KCNK12 KCTD1 KIF13B KIF2C KLHDC1 LCK LRRC3C MAG MAN2B2 MMP19 MTMR4 MYD88 NAT8 NDRG1 NEIL3 NEURL1B NEXN NR3C1 NTS NUP153 OBSCN PCBP1 PCOLCE PDXP PHACTR2 PIAS4 PICALM PITPNM1 PKIA PLA2G4E PNMT POU2AF3 PRKAR1A PRKAR1B PRPSAP1 PTN PTPRN PYGM RAD51D RAP1GAP RNF13 RNF14 RSF1 RYR3 SERTAD2 SHH SLC10A2 SLC12A1 SLC34A1 SLC41A1 SLC5A8 SLC6A5 SLC6A6 SLC7A1 SLCO1C1 SMG5 SNX24 STRN SUPV3L1 TAF10 TGFBR3L TOP3B TSPAN4 USP36 USP5 VAV1 VDAC3 VEGFB XCR1 XPR1
Column: 12864_2024_10508_MOESM4_ESM.xlsx-Sheet1-Unnamed_97

Genes (156): ACKR4 ADAP1 ALAS1 ALAS2 ALDH2 AMPD3 ANO9 ANPEP ANXA6 APLP2 ARHGEF26 ARHGEF9 ARL13A ARL3 ARL9 ASPNAT ATP10D ATP13A3 ATP2A3 ATP2B3 ATP8A1 AVP B3GAT2 BCL2A1 BCOR BPTF C1D CACNA1E CCL1 CDA CERK CIT CLCNKA CNGB1 CNNM2 CNTRL COPS2 CPN1 CPNE8 CPVL CRB1 CTCFL CTNNB1 CUX1 DCLK1 DCP1A DDX46 DEGS1 DHX36 DHX9 DIRAS3 DMRT3 DNAJC3 DNM1L DOCK1 DOCK11 DUS4L DUSP29 DUSP3 DVL2 DYRK1A DYTN EBF3 EBF4 EIF6 ELF3 ERCC1 ETS2 ETV2 F2RL3 GABRP GDF10 GDNF GHSR GLI1 GMFB GMNN GRB14 GRIA3 GRIN2C HCN1 HCN3 HES1 HIF1A HLF HS1BP3 IKBKE JUP KCNAB1 KCNH2 KCNH5 KCNIP2 KCNK13 KDM1A KIF14 KIF3A KLHDC10 LRIF1 LZTS1 MAML1 MAN2C1 MIER2 MMP2 MTMR6 NEURL2 NGFR NPL NRAP NRTN NUP214 OTP PACRG PCBP3 PFKFB1 PHACTR3 PIH1D2 PITPNM2 PKD2 PKIB PLCE1 PML PNPLA3 PRDM1 PRKAR2A PSPH PTK2B PTPRF PTPRN2 RAB4B RAD54B RAP1GAP2 REG4 RNF130 RNF144A SAMD13 SCNN1A SETD3 SLC10A4 SLC12A2 SLC41A3 SLC4A9 SLC6A1 SLC6A6 SLC7A1 SLC7A10 SLCO2A1 SLIT1 SMTNL2 SNX27 STRN3 TMF1 TRUB1 TWNK USP37 VASN VCP
Column: 12864_2024_10508_MOESM4_ESM.xlsx-Sheet1-Unnamed_98

Genes (153): ADAP2 AGTR2 ALAS2 ALB ALG13 ANGPT2 ANTXR1 AOX1 APOA5 ARHGEF28 ARL1 ARL13B ARL4A ASCC3 ATP11B ATP13A5 ATP2B4 ATP8B1 AVP AXL B3GLCT BCL2L10 BDKRB2 BEST2 BRIP1 CACNA1F CAMTA1 CCL11 CDADC1 CERKL CKM CLIC4 CNGB3 CNNM4 COBL CPNE9 CPO CPXM2 CRB2 CREB1 CUX1 CUX2 CYLD DCLK2 DCP1B DDX51 DEGS2 DHX9 DIRAS2 DMRTA1 DNA2 DNM1 DNM3 DOCK10 DOCK2 DUSP4 DYNLL1 DYRK1B EBF4 ECE1 EGR1 EIF4A2 ELF4 ERCC2 ETV1 ETV4 GABRQ GDF11 GHRH GIP GIPR GLI2 GRB2 GRIA4 GRIN3B GRIP1 GSN HCN2 HCN4 HES6 HLF HOXA10 HSPA8 IRAK2 KCNAB2 KCNH3 KCNH6 KCNJ10 KCNK2 KDM2A KDR KIF16B KIF3B KLHL15 LETM1 MAD2L2 MAP10 MAS1 MMP20 MTMR7 NCOA3 NEURL3 NOX1 NPR1 NTAN1 NUP58 OVOL2 PALM PANX1 PCF11 PFKFB2 PI3 PKIG PKN2 PLA2G4A PLEKHG1 PLSCR1 PODN PPARGC1A PRDM10 PRKAR2B PTPRO PTPRS RAD54L RAN RAPGEF2 RET RNF135 RNF149 S100G SAMD7 SCN2B SCNN1B SFR1 SLC10A7 SLC12A4 SLC45A1 SLC5A1 SLC6A11 SLC6A8 SLC7A10 SLC7A11 SLCO2B1 SLIT2 SNX4 SOD1 STRN4 TRUB2 USP38 VEGFB WDR5 WFIKKN1 YWHAH
Column: 12864_2024_10508_MOESM4_ESM.xlsx-Sheet1-Unnamed_99

Genes (150): ADAT2 ALB ALDH18A1 ALKBH2 ANKIB1 ANTXR2 APOB ARHGEF3 ARL14 ARL4C ARRB1 ASNS ATP11C ATP1A1 ATP2C1 ATP8B2 AVPR1A AZIN1 AZU1 B3GNT2 BCL6 BECN1 BTAF1 CACNA1I CAMTA2 CCL14 CDH13 CHEK1 CKMT2 CLCA1 CLIC5 CNR1 COBLL1 COL16A1 CPXM2 CPZ CRABP1 CREB3L1 CRELD2 CUX2 CXXC1 DAB2IP DCLK3 DDX3X DHCR7 DHX16 DIRAS3 DLX1 DMRTA2 DNAH14 DOCK11 DOCK3 DOCK4 DUSP5 DYRK2 E2F4 EEA1 EEF2 EGR1 EGR3 EIF4A3 ELF5 ETV2 ETV6 GABRR1 GDF2 GHRL GKN1 GLI3 GPR75 GRID1 GRIP1 GSC HCLS1 HCN3 HEY1 HOXA10 HOXA13 HRAS HTR3A ING2 ITPR3 KCNB1 KCNH5 KCNH7 KCNJ13 KCNK3 KDM3A KIF18A KIF5B KLHL25 LAMA5 LATS2 MAP1B MBL2 MC3R MDFIC MMP24 MTMR8 NCLN NFX1 NMT1 NPR2 NXT1 OPLAH OPRK1 PAX4 PDCD6IP PFKFB3 PIF1 PIWIL1 PKN3 PKNOX2 PLA2G4E PLEKHG3 PORCN PRDM12 PRDX6 PRKAG2 PRKN PRKRIP1 PTPRQ RAPGEF6 RBBP8 REXO2 RNF138 RNF150 RSPO1 SAP30L SCNN1G SIN3A SLC11A1 SLC12A5 SLC45A2 SLC5A4 SLC6A12 SLC7A11 SLC7A13 SLC8A1 SLCO3A1 SLIT3 SNAP25 SPHK1 STXBP6 TCN2 TIMM50 TNK1 TXNDC5 USP39 WDR81
Column: 12864_2024_10508_MOESM4_ESM.xlsx-Sheet1-Unnamed_100

Genes (149): ADCK1 ALDH18A1 ALDH1A3 ALPL ANKMY2 ANXA1 APOH ARHGEF33 ARL15 ARL4D ASAP1 ASS1 ATP12A ATP1A2 ATP2C2 ATP8B3 AVPR2 B3GNT3 B4GALT7 BAD BECN1 BEX4 CACNA1S CARF CCL16 CENPA CHKA CLCA2 CLIC6 CLK1 COL3A1 CORO1A COX6A1 CPZ CRABP2 CREB3L2 CRNN CTRB2 CXXC5 DACH1 DACT2 DDR2 DHODH DHX29 DLC1 DLX2 DMRTB1 DNA2 DNAH6 DOCK2 DOCK4 DOK2 DUSP6 DYRK3 EEFSEC EFS EGR3 EHF EIF2AK1 ELAC1 ELK3 ENPP2 ETV4 EVX1 GDF3 GHSR GJA5 GLYR1 GMFB GPR84 GRID2 GRIP2 GSK3B HCN4 HEY2 HIP1 HOXA13 HOXB1 HTR3B IQGAP1 KCNB2 KCNH6 KCNH8 KCNK17 KCNK5 KDM3B KIF18B KIF5C KSR1 LAMB1 LCK LETM1 LMTK2 MAP1LC3B MC4R MED12 MGAM MMP25 MTMR9 NHLRC3 NMT2 OCRL ODC1 OPRM1 PAX6 PDF PDYN PFKFB4 PIM1 PINX1 PIWIL2 PLCB1 PLCE1 PLEC PLEKHG5 PRDM13 PRDX6 PRKACA PRKAG3 PRR5L PTPRR RAC2 RASA1 RECQL5 RHEB RNF14 RNF152 RSPO2 SBNO1 SIRT1 SLC12A1 SLC12A6 SLC45A3 SLC6A13 SLC6A9 SLC7A13 SLC7A14 SLC8A2 SLCO4A1 SMOC1 SPRED1 SVIL TKTL1 TLR9 TMC1 TPCN1 USP4 YEATS2 YJEFN3
Column: 12864_2024_10508_MOESM4_ESM.xlsx-Sheet1-Unnamed_101

Genes (148): ADCY1 ALDH1A3 ALOX5AP AMDHD1 ANKZF1 ANXA10 APAF1 APP ARHGEF37 ARL2 ARL5A ASAP2 ATAD2 ATP13A1 ATP2A1 ATP4A ATP8B4 B3GNT5 BACE1 BCAR3 BEST1 BFAR CACNA2D1 CASZ1 CCL17 CCR4 CCT6A CENPF CHPT1 CLCC1 CLK2 CNGA1 COL4A3 CORO1C CREB3L3 CREBBP CRELD1 CRTAC1 CTNS CTSA CYP26A1 DACH1 DACH2 DBF4B DGKA DHRS1 DHX34 DLX3 DMTF1 DNAH14 DNAJC27 DNMT3L DOCK3 DOCK5 DPYSL2 DUSP7 DYRK4 EFL1 EHF ELAC2 ELF1 ELMO1 EMX1 ENG ENPP3 ETV6 EVX2 GDF6 GIP GJA8 GMNC GPHB5 GRIK1 GTF2B HCFC1 HCRTR2 HHEX HIP1R HOXB1 HOXB2 HTR3A HVCN1 IQGAP2 KCNC1 KCNH7 KCNJ1 KCNK4 KCNK6 KDM5B KIF19 KIF6 LAMB2 LAT LIG4 MAP1LC3C MCOLN1 MED16 MGAM2 MGST2 MMP27 NAPEPLD NSMCE1 OLAH OPTN PAICS PCBP3 PCSK5 PGLYRP1 PHB1 PHLPP1 PKIA PLCZ1 PLEKHG6 PLS1 POLDIP3 PRDM14 PRKACB PRKAR1A PRKCH PRMT7 PSMD1 PTPRS RACK1 RASA2 REV3L RNASEH1 RNF144A RNF157 RSPO3 SAT1 SBNO2 SLC12A2 SLC12A7 SLC30A9 SLC45A4 SLC6A20 SLC7A14 SLC7A2 SLC8A3 SOST SPNS2 STAT3 SYT9 TMC2 TPCN2 TRIP6 USP40 ZCWPW1
Column: 12864_2024_10508_MOESM4_ESM.xlsx-Sheet1-Unnamed_102

Genes (145): ADCY10 ALDOB ALPK1 AMDHD2 ANPEP ANXA11 APLF ARAF ARHGEF38 ARK2C ARL3 ARL5B ATAD2B ATP13A3 ATP2A3 ATP6V1A ATP9B B3GNT6 BACE2 BCAS3 BEX3 BHLHE41 CACNA2D2 CC2D1B CCL19 CCT6B CENPW CHUK CLIC1 CMPK1 CNGA2 COLEC12 CORO2A CREB5 CRNN CTSC CUBN CYP2R1 DACH2 DCK DCTN1 DDX11 DGKB DHRS11 DHX38 DLX4 DNAH6 DNM1 DNMT3A DOCK2 DOCK4 DOCK6 DSCAM DSE DUSP8 EEF2K EFTUD2 ELF1 ELF3 ELMO2 EMX2 ENDOU ENO1 ENPP5 EVX1 EZH2 F2RL3 GDF7 GJB1 GKN1 GMNN GPI GRIK2 GTF2F1 HIF1A HIKESHI HNRNPU HOXB2 HOXC11 HTR3B ITGAV ITPR1 KCNC2 KCNH8 KCNJ11 KCNK7 KCNK9 KDM7A KIF1B KIF7 LCP1 LDLRAP1 MAP1S MED17 MMACHC MMP28 MRC1 NSMCE2 NT5C1A ORAI1 OSGEPL1 PAK2 PAM PEX19 PGLYRP3 PHLPP2 PKIB PLD1 PLS3 PMCH POU4F1 PPIE PRDM15 PREB PRKAR1A PRKAR1B PTPRT RAB11FIP1 RAD18 RASA4B REXO2 RGCC RICTOR RNF149 RP2 RSPO4 SCMH1 SIRT1 SLC12A4 SLC12A8 SLC46A1 SLC6A5 SLC7A2 SLC7A3 SLC8B1 SMARCA4 SPOCK2 STARD5 STX17 SYTL2 TPCN2 TRPA1 USP43 VEGFB ZCWPW2
Column: 12864_2024_10508_MOESM4_ESM.xlsx-Sheet1-Unnamed_103

Genes (147): ADCY2 ALOX5AP ALPK2 AMPD1 ANTXR1 ANXA13 ARAF ARF3 ARHGEF39 ARL4A ARL6 ATAD5 ATP13A5 ATP2B1 ATP2B4 ATP6V1B1 B4GALNT2 BARD1 BCL2 BCR BICD1 CACNA2D3 CCAR1 CCL2 CCT8 CER1 CIT CMPK2 CNGA3 COMP CORO2B CREBBP CRYZ CTSD DAB2IP DAG1 DCTN2 DDX11 DGKD DHRS3 DHX57 DMBX1 DNAJC27 DNM1L DOCK4 DOCK5 DOCK7 DRAP1 DSEL DUSP1 DUSP9 EGFR EIF4A2 ELF3 ELF4 EN1 ENAH ENPP1 ENPP7 EP400 EVX2 FEZF1 GABRA5 GDF9 GIPR GJB5 GMFB GPNMB GPRASP3 GRHL1 GRIK3 GTF2H1 HIF1AN HIP1 HOMER2 HOXC11 HOXC4 HVCN1 ITPR1 ITPR2 KCNC3 KCNJ1 KCNJ12 KCNMA1 KCNN1 KIF1C KIFC1 KMT5A LGALS12 LGALS3 LTB4R2 MAP2 MAP2K1 MED24 MMP7 MRC2 MSR1 NALF2 NT5C2 OXSM PAK3 PARK7 PDZRN3 PEX5 PHOSPHO1 PKD1L2 PKIG PLD2 POF1B POU4F2 PPP1R8 PRDM16 PREX1 PRKAR2A PRKN PTPRU RAB11FIP2 RALA RASAL1 RFC1 RIDA RIGI RNASEL RNF150 RNF170 RPS6KA1 RPTOR RTN4R SCML2 SIRT2 SLC12A5 SLC24A1 SLC4A1 SLC4A10 SLC6A6 SLC7A3 SLC7A4 SLC9A1 SMARCB1 STAB2 STRA6 SYK TLN2 TRPM2 TSPOAP1 USP44 ZFAND2B
Column: 12864_2024_10508_MOESM4_ESM.xlsx-Sheet1-Unnamed_104

Genes (147): ADCY3 ALPK1 ALPK3 AMPD3 ANTXR2 ANXA2 ARF3 ARF4 ARHGEF4 ARL4C ARL8B ATL1 ATP1A1 ATP2B2 ATP6V1B2 AVP B4GALT1 BAZ1B BDNF BEST1 BHLHE40 BICD2 CACNA1G CACNA2D4 CCL20 CCT8L2 CDC45 CDC50B CHKA CKM CNGB1 COASY CORO1A COTL1 CREBRF CTSF CUTC DAPP1 DCHS2 DDX60 DGKD DGKE DHRS4 DHX36 DMRT1 DNM1 DNM3 DOCK5 DOCK6 DOCK8 DQX1 DRGX DUSP10 ECHDC2 ECI1 EIF2AK1 EIF5B ELF4 ELF5 EN2 EP300 EPB41L2 EPHX2 ERCC3 EZH2 FIGLA GABRA1 GDNF GJB6 GPHB5 GPR75 GREM1 GRHL2 GRIK4 GTF2I HIP1R HIPK2 HOXC4 HOXD3 HPCA ITGAV ITPR2 JAG1 KCNC4 KCNJ11 KCNJ15 KCNN3 KCNQ4 KIF20A LDB1 LRRC4C LRRC8E LRRK1 MAP4 MAPRE3 MEF2A MMP8 NKTR NLRP6 NT5C3A OGFOD1 PAFAH1B2 PCBD1 PDE6D PELI1 PEX5L PLEK2 PLPP2 POT1 PPARA PPP1R9A PRDM2 PREX2 PRKAR2B PRNP PTBP1 PTPRZ1 RAB11FIP3 RALB RASA3 RASAL2 RFC2 RNF152 RNF180 RPS6KA2 RTN4RL1 SEC61A2 SET SH3BP5 SIRT3 SIRT4 SLC12A6 SLC22A6 SLC24A2 SLC4A10 SLC4A5 SLC6A8 SLC7A4 SLC7A5 SLC9A2 SRA1 SUSD5 SYTL2 TPCN1 TRPM8 USP45 ZFAND6
Column: 12864_2024_10508_MOESM4_ESM.xlsx-Sheet1-Unnamed_105

Genes (147): ADCY4 ALPK2 AMER1 AMZ1 ANXA1 ANXA4 ARF4 ARF5 ARHGEF5 ARL4D ARL9 ATL2 ATP1A2 ATP2B3 ATP7A AZIN1 B4GALT4 BCKDK BEST3 BHLHE41 BICDL2 BLM CACNB1 CACNB3 CCL28 CDC5L CDK7 CHMP1A CKMT2 CNGB3 COQ8A CORO1C CREBZF CRMP1 CTSK CXXC1 DBI DGKA DGKG DHRS7C DHX36 DHX9 DLG1 DMRT2 DNM1L DOCK7 DOCK9 DOLPP1 DPM2 DSCC1 DUS2 DUSP16 EIF2AK2 ELAC1 ELK3 ENO1 ENTPD7 EPB41L5 EPM2A ERAP1 ERCC4 FEZF1 FKBP10 FLI1 GABRA2 GHRH GJB7 GPI GPR84 GREM2 GRHL3 GRIN2A HAND2 HMGA1 HOXD3 HSF2 ITPR1 KCNA1 KCND1 KCNH1 KCNJ12 KCNJ16 KCNQ1 KCNS1 KIF20B KLHL27 LDB2 LRRK2 MADCAM1 MAGI2 MAP6 MEF2C MID1IP1 MMP9 NLN NMBR NT5DC1 OGFOD2 PCBD2 PDHX PELI2 PEX5 PEX7 PLEKHA4 PLPP3 PPARD PPP1R12A PPP1R9B PRDM4 PRKN PRKRIP1 PSD PTBP2 PTCH1 RAB11FIP4 RASAL3 RB1 RFC3 RNF157 RNF183 RPS6KA3 RYR2 SFMBT1 SIRT6 SIRT7 SLC12A7 SLC17A3 SLC22A8 SLC24A3 SLC4A3 SLC4A7 SLC7A1 SLC7A5 SLC7A7 SLC9A3 SPDYA SS18 SSH1 TERF2IP TGFBR2 TPCN2 TRPM4 TRPV1 UQCC5 USP46 XKR8 ZMYND11
Column: 12864_2024_10508_MOESM4_ESM.xlsx-Sheet1-Unnamed_106

Paper: PMC11167949 (part 6 of 24)
